Gene lists read by software from the paper's tables and supplementary files (Rummagene). Names were converted to human gene symbols, whatever the organism studied; row order is not kept.

Genes (9): USH1C, ADGRV1, SLC4A7, CLRN1, CDH23, PCDH15, USH2A, WHRN, MYO7A
Column: jmedgenet-2011-100468-s5.pdf-0-Gene
Caption: Web supplement

Genes (5): ADGRV1, PCDH15, MYO7A, USH1G, USH1C
Column: jmedgenet-2011-100468-s5.pdf-8-MYO7A
Caption: Web supplement

Paper: PMC3678402
